Gene lists read by software from the paper's tables and supplementary files (Rummagene). Names were converted to human gene symbols, whatever the organism studied; row order is not kept.

Genes (7): CTCF, FOXJ2, FOXO1, FOXO3, GATA1, GATA2, TF
Column: msb201136.nxml--Unnamed_1
Caption: FoxO-recognition sequence WWAACA (Biggs et al, 2001) were enriched, such as WWWRTAAASAWAA and WNTATAAACAWNNR (**Table I**)  Representative enriched motifs identified by CloverTFADF1BRCZ4XFD2CTCFFOXO3AFOXO1GATA2GATA1FOXJ2

Paper: PMC3159968
